Source: Rummagene, which extracts columns of genes from supplementary tables. Genes are given as human symbols even where the study used another organism, and not in the table's order.

Genes (13): AQP12A, DEFB126, GOLGA6L10, KIR2DL3, KLHDC7B, MUC19, NBPF19, PBOV1, RETNLB, RP1L1, TCP11X1, TMEM82, TPSB2
Column: jkac321.nxml--Unnamed_0
Caption: The remaining 13 genes are listed in **Table 7**  Protein level comparison between the Han1 and T2T-CHM13 genomes, showing genes with homozygous mutations in Han1 that are either frameshifted or truncated with respect to T2T-CHM13Gene nameMUC19AQP12ARETNLBTCP11X1DEFB126TPSB2PBOV1GOLGA6L10KLHDC7BNBPF19RP1L1TMEM82KIR2DL3

Paper: PMC9997556
